Paper: PMC8476534
Gene lists read by software from the paper's tables and supplementary files (Rummagene). Names were converted to human gene symbols, whatever the organism studied; row order is not kept.

Column: 41598_2021_Article_98709.nxml--Protein
Caption: boiling Tris–EDTA buffer for 30 min, staining was done by standard procedures as previously described**1**  AntibodiesACE2TMPRSS2ACTA2AIF1CD68
Genes (5): TMPRSS2, CD68, AIF1, ACE2, ACTA2
